Paper: PMC5063259
Source: Rummagene, which extracts columns of genes from supplementary tables. Genes are given as human symbols even where the study used another organism, and not in the table's order.

Column: main.nxml--BrS-associated_Gene
Caption: primarily encode sodium, potassium, and calcium channels or the proteins associated with these channels (**Table 2**)  Identified genes and modifier genes linked to Brugada syndromeSCN5ASCN1BSCN2BSCN3BSCN10ARANGRFGPD1-LSLMAPPKP2TRPM4CACNA1CCACNB2bCACNA2D1ABCC9KCND3KCNE3KCNJ8KCNH2BrS-modifier GeneHEY2HCN4KCNE5
Genes (20): KCNE3, CACNA2D1, SCN10A, PKP2, ABCC9, KCNJ8, HCN4, HEY2, SCN2B, KCNE5, SLMAP, SCN5A, TRPM4, GPD1L, SCN3B, RANGRF, SCN1B, KCND3, KCNH2, CACNA1C
